Paper: PMC10170761
Gene lists read by software from the paper's tables and supplementary files (Rummagene). Names were converted to human gene symbols, whatever the organism studied; row order is not kept.

Column: 13072_2023_491_MOESM9_ESM.xlsx-Table_S1-Table_S1_Genes_downregulated_across_all_3_stages_of_U2OS_cell_growth
Caption: µm nitrocellulose membrane (GE Healthcare, GE10600001) using Towbin buffer (25 mM Tris pH 8.8, 1**9**)  Additional file 9: Table S1. Genes downregulated across all 3 stages of U2OS cell growth. Table S2. Genes upregulated across all 3 stages of U2OS cell growth. Table S3. ProMMP2-3xHA bound transcription start sites. Table S4. Genes with narrow ProMMP2-3xHA peaks at the transcription start site. Table S5. Genes with broad ProMMP2-3xHA regions going into the gene body. Table S6. Antibodies and their dilutions/concentrations. Table S7. RT-qPCR Primers. Table S8. ChIP-qPCR Primers. Table S9. Publicly available genomic datasets downloaded for analysis
Genes (374): A2M, ABCB4, ABCG1, ABRACL, ACAA2, ACKR3, ACTG1, ADAM17, AKT3, ALDH7A1, ANO5, ANOS1, ANP32E, APOBEC3B, ARF3, ARMCX2, ARRDC3, ARSJ, ASCC1, ASF1B, ASH2L, ATF7, ATF7IP, ATP8B2, ATP9A, AVL9, B4GALNT4, B4GALT5, BBC3, BCL2L1, BCL3, BCL6, BMPR1A, BRK1, BTBD10, C1D, C1S, CADM4, CAMKK2, CAPN2, CASP6, CASP7, CCDC117, CCDC3, CCL26, CCND1, CCNE1, CCNG2, CDK16, CDKN1A, CDKN1B, CEBPD, CELF2, CERK, CHD3, CHST3, CLASP2, CLDN1, CLEC2B, CNKSR3, CNTFR, CNTNAP1, COL3A1, COL5A2, COLEC12, COQ9, CPE, CSF1, CSNK1E, CTDSP2, CUEDC1, CYFIP2, DAG1, DCAF12L1, DCTN1, DDR2, DMAC2, DMRTA1, DNAJB12, DRD1, DUSP1, DYNLL2, EDIL3, EFCAB14, EFHC1, EFNA2, EHMT1, EIF4A2, EML4, EPN2, ETV1, EVC, EXOC5, EXT1, F2R, F2RL2, FAM117B, FAM133B, FBN2, FOXJ2, FOXP1, FOXRED2, FST, FSTL1, FXR1, G6PD, GALC, GAS1, GIPC1, GJA1, GLI1, GLTP, GNL1, GOLGA7, GORASP1, GPC1, GPC6, GPN3, GSR, H1-0, H1-2, H2BC21, H6PD, HDAC8, HIP1, HMGB1, HMGB2, HMGN5, HMOX1, HOXB13, HOXC13, HR, HS6ST1, HSD17B4, HSP90AB1, HSPA1A, HSPA1B, ICE2, IGF2, IGFBP4, IL1R1, IRS1, ITGA6, ITPRID2, JADE3, KCNA1, KDM5B, KIF1C, KIF5C, KLF12, KLF16, KLHL2, LAMP2, LBH, LGR4, LHPP, LIMK1, LIMS1, LIMS2, LMAN2L, LMCD1, LMO7, LPCAT1, LPCAT2, LRIG3, LRMDA, LRRC49, LRRC8A, LYPD6, M6PR, MAFG, MAN1A1, MAP1A, MAP2K4, MAP4K4, MAP7D1, MAPKAPK2, MAPKBP1, MAPRE1, MARCKSL1, MBNL2, MCF2L, MCM3, MED4, MEIS1, MEX3A, MEX3B, MGME1, MINPP1, MMP14, MMP2, MN1, MRPS14, MRPS2, MSI2, MTA2, MYBL2, MYH9, NAA40, NARF, NDUFAF3, NEFL, NFATC1, NFIA, NID1, NOLC1, NOTUM, NPR2, NRP1, NSL1, NTN4, NUP58, OGA, OLFML2A, OSBPL10, OSBPL5, OSMR, OTUB2, PALM3, PBX1, PCDH17, PCDHB10, PCDHB12, PCDHB13, PCDHB16, PCDHB2, PCDHB8, PCOLCE, PDAP1, PFDN1, PGAP4, PHB1, PHF21A, PHLDA1, PIAS3, PIK3R2, PLCB1, PLCD1, PLEC, PLEKHB2, PLEKHG1, PLOD2, PNRC1, PODNL1, PPP6R3, PRELID3B, PRKCA, PRR16, PSEN2, PTCH1, PTN, PTPN12, PTPN13, PTPRG, RAB31, RAD23B, RALBP1, RARG, RB1, RCBTB1, REEP4, RFC5, RGMA, RND3, RNF4, RNF41, RPL26, RPS6KA4, RRM2, RRP1B, RSU1, S1PR5, SALL1, SEC61A2, SEMA3A, SEMA3C, SEMA3E, SERTAD2, SESTD1, SFRP1, SGCB, SGCE, SH3BGRL, SHC2, SHISA5, SLAIN2, SLC12A7, SLC2A12, SLC35B2, SLC4A7, SLC9D1, SMAP2, SMG7, SNAP23, SOCS3, SOX13, SOX18, SOX2, SOX9, SPART, SRPK2, SRPRA, SRRM3, ST13, ST8SIA1, STARD13, STXBP3, SUDS3, SUMO3, SURF4, SV2A, SYNE2, SYPL1, TAF13, TALDO1, TBC1D4, TBL1XR1, TBP, TCF12, TGFB2, THRA, TIA1, TLE2, TM2D3, TMCC2, TMEM158, TMEM59L, TMSB4X, TMX1, TNFAIP2, TNIK, TNS3, TOB1, TP53INP1, TPM4, TPPP, TRABD, TRAM2, TRERF1, TRIB2, TRIM13, TRIM22, TRIM6, TRPS1, TSC22D1, TSHZ2, TSLIG3A, TSPAN13, TUBA1A, TUBB4A, TULP3, UBE2J1, VEGFC, VGLL2, WSB2, XPC, YEATS2, YWHAZ, ZBTB4, ZFAND3, ZFP41, ZNF268, ZNF300, ZNF331, ZNF480, ZNF503, ZNF528, ZNF585A, ZNF71, ZNF718, ZNF793, ZNF875, ZSCAN18, ZYX

Column: 13072_2023_491_MOESM9_ESM.xlsx-Table_S2-Table_S2_Genes_upregulated_across_all_3_stages_of_U2OS_cell_growth
Genes (271): ABLIM3, ACACA, ACLY, ADGRB1, ADGRG1, ADGRL4, ADIPOR2, ADISSP, AFAP1L1, AFAP1L2, AKAP1, AKT2, ALCAM, ALDH18A1, ALDH9A1, ALG8, ALOXE3, ANO2, AP2B1, ARHGAP22, ARHGDIB, ARL14, ATL3, ATP1A1, AXL, BLCAP, BOK, BTRC, C1QL1, C6orf15, CA2, CACNA2D4, CALB2, CASP2, CATSPER1, CCDC80, CCN2, CCND2, CD22, CDH4, CDK15, CHMP4C, CLDN4, CLIP4, CLPTM1L, CLTB, CLTCL1, COL6A3, COL8A1, COTL1, COX19, CPA4, CRCP, CREB3L1, CREG1, CSDC2, CST6, CSTB, CYB561, CYBRD1, CYP1A1, CYTL1, DAP, DCAF4, DCTN5, DDA1, DGKI, DHCR24, DHCR7, DIAPH1, DIO2, DNMBP, DOCK2, DUSP14, DYSF, EGFR, EHD4, EIF3B, EIF4EBP1, ELAPOR1, ELOVL1, ELOVL5, EML1, EMP1, ENDOD1, ENTPD4, EPDR1, EPHB2, EXOC3L2, EXPH5, EXT2, FAM241A, FASN, FAT3, FDFT1, FGD4, FGF1, FKBP1A, FLG, FOXK1, FURIN, FXYD5, GALNT14, GAN, GFOD1, GGA3, GID8, GJB3, GLP2R, GPA33, GPN2, GPR132, GPR87, GSDME, GSG1, GSTK1, HBEGF, HLA-DPA1, HMGCR, HPS4, HSD17B7, HSF2BP, ICOSLG, INHBA, INSIG1, ITGA2, ITGB5, ITPR3, KIAA1549, KIAA1671, KIF1A, KIFC3, KLHL26, KLK6, KRT75, KRT81, LAMC2, LASP1, LCP1, LFNG, LIPH, LITAF, LMBR1, LMO1, LRRC59, LSM11, MAFK, MAP1B, MAP7, MED21, MFN2, MGLL, MISP, MMP9, MMS19, MRPS6, MSMO1, MVD, MYC, MYDGF, MYEOV, MYLK, MYO1D, MYORG, NCOA4, NLE1, NOG, NOL6, NOMO2, NPLOC4, NR0B1, NRG1, NUPR1, NYAP2, OCIAD2, OSBP, PABPC4, PAEP, PCSK1N, PCSK2, PCYT2, PEA15, PFKP, PGM1, PHF14, PHF19, PHLDB2, PITHD1, PKP2, PLAC8, PLAGL1, PLEK2, PLPP4, PLXNA4, PPP1R13L, PRKACB, PRNP, PRPF8, PSG4, PSG9, PSME3, PTPN7, PTPRN, QSOX1, RASGRF1, REEP5, RGS7, RHBDF2, RHOB, RIMS2, RNF38, RSPO4, SAR1B, SDK1, SEMA3G, SEMA7A, SERINC2, SERPINA1, SFN, SH2B3, SHISA9, SHMT2, SLC16A3, SLC20A1, SLC25A10, SLC35A4, SLC39A11, SLC3A2, SLC52A2, SLC6A17, SLC7A11, SLC7A5, SLCO2A1, SMAGP, SOWAHC, SPAG1, SPARC, SRPRB, SRPX, SSBP1, STC1, STEAP3, STK10, SYNGR2, SYTL3, TBC1D13, TENM2, TGFBI, TGM2, THBS1, TLR6, TMBIM6, TMEM184A, TNFAIP1, TOMM34, TRIM41, TRPC4AP, TSPO, TXNRD2, UNG, UQCRH, VDR, VGF, VGLL3, VOPP1, VXN, WNT7B, YKT6, YTHDF1, ZNF114, ZNF595

Column: 13072_2023_491_MOESM9_ESM.xlsx-Table_S5-Unnamed_3
Genes (603): ABHD11, ACADVL, ACAP1, ACTB, ACTG1, ADAMTSL4, ADIRF, ADM, ADM2, ADRM1, AEBP1, AJM1, AJUBA, ALDH3B1, ALKBH7, AMIGO2, AMOTL2, ANKRD1, ANTKMT, AP1G2, APC2, APEX1, APRT, ARFRP1, ARHGDIA, ARL4C, ARL6IP4, ARMC7, ARPC1B, ARRDC1, ARRDC3, ASB6, ATF4, ATOSB, ATP5F1D, ATP5IF1, ATP6V0B, ATXN7L3, AXL, BAIAP3, BANF1, BAX, BBC3, BCAR1, BHLHE41, BLOC1S1, BMI1, BMP4, BOK, BRD2, BRI3, BRICD5, C11orf68, C1QL4, C1orf35, C20orf204, C6orf47, C8orf58, C8orf82, CACFD1, CACNB3, CAMK2N1, CAPN12, CARD9, CBX2, CBX4, CBX8, CCDC106, CCDC17, CCDC183, CCDC188, CCDC28B, CCDC78, CCDC85B, CCDC9B, CCN1, CCND1, CD151, CD63, CD68, CDC42EP1, CDK10, CDK2AP2, CDK5R2, CDKN1A, CDKN1B, CDKN1C, CDKN2D, CDPF1, CDT1, CEBPB, CENATAC, CENPX, CFL1, CHCHD1, CHKB, CHMP2A, CIAO1, CIB1, CIC, CIMIP2A, CIRBP, CKS1B, CLEC11A, CLIC1, CLIC3, CMTM3, CNOT3, CNP, COG8, COPS6, CORO1B, COX20, COX8A, CPSF1, CRACR2B, CSKMT, CSNK2B, CTDSP1, CTSB, CTXN1, CXCL14, CYBC1, CYC1, CYP2D6, CYSRT1, DALRD3, DBP, DDIT4, DDX39A, DDX51, DEPP1, DGAT1, DHRS2, DIPK1B, DMPK, DNAJB1, DNAJB5, DNAJC4, DNASE1L2, DOK1, DRAP1, DUS1L, DUSP2, E4F1, ECI1, EDF1, EEF1A1, EFEMP2, EGFL7, EGR1, EIF1, EIF2S2, ELOB, ELOVL1, EMC9, EMD, EME2, EMP3, ENO1, ENTPD8, ERF, EXOSC4, FADD, FAM43A, FAM89B, FBXO44, FBXW5, FEN1, FGF11, FKBP2, FLAD1, FLII, FLNA, FOS, FOSL1, FOSL2, FOXH1, FSCN1, FSCN2, FSTL3, FTH1, FTL, GABARAP, GADD45B, GADD45GIP1, GALE, GAPDH, GAS2L1, GAS6, GBA1, GCAT, GGCX, GIGYF1, GLI4, GNB2, GPAA1, GPANK1, GPR162, GPS1, GPSM3, GPX1, GPX4, GRINA, GRK6, H1-0, H1-1, H1-4, H2AC11, H2AC20, H2AC21, H2AC7, H2AZ1, H2BC11, H2BC12, H2BC13, H2BC21, H2BC5, H3-3B, H3C4, H4C11, HAGHL, HCFC1R1, HDAC10, HDDC3, HDGF, HES1, HEXD, HEXIM1, HGS, HIRIP3, HNRNPA2B1, HNRNPH2, HNRNPL, HOXA3, HOXC11, HRK, HSD17B8, HSPB1, HTR1D, ID1, ID2, ID3, IER2, IER3, IER5L, IGFBP5, IL18, IL18BP, IMPDH2, INO80B, IRF2BP1, IRF2BP2, IRF3, ITGA3, JMJD4, JMJD8, JPH4, JUN, JUNB, JUND, KAT5, KAZALD1, KCNC3, KCNN4, KCTD11, KHNYN, KIFC2, KREMEN2, KRT18, KRT80, LBHD1, LBX2, LCAT, LDB1, LENG1, LFNG, LGALS1, LGALS2, LIF, LIMD2, LMO4, LONP1, LRRC14, LRRC24, LSR, LYPLA2, LZTR1, LZTS2, MAMDC4, MAP2K7, MAP3K12, MAPK7, MARCKSL1, MAZ, MBD6, MCM7, MDK, MEPCE, METRN, MFAP2, MFSD12, MGAT2, MICOS13, MIDN, MIF, MIF4GD, MLST8, MMP25, MOGS, MPDU1, MPG, MROH6, MRPL36, MRPL49, MRPS34, MT2A, MUS81, MXD3, MXRA8, MYEOV, MYL12A, MYL6, MYO1C, NAB2, NAPRT, NAT16, NDUFAF3, NDUFAF8, NDUFB10, NFE2L3, NFKB2, NHP2, NHSL3, NIPAL4, NIT1, NMB, NME3, NME4, NNMT, NOG, NOL3, NOXO1, NR1D1, NRM, NT5C, NT5DC2, NTN3, NUDT1, NUDT16L1, NUDT22, OAZ2, PAQR4, PAXX, PCGF1, PDAP1, PDF, PDGFA, PDLIM7, PFN1, PGAM2, PGP, PHF23, PHLDA1, PHLDA2, PHPT1, PHYKPL, PIF1, PIM3, PIP4P1, PISD, PKM, PKMYT1, PLEC, PLEKHG6, PLEKHH3, PLEKHJ1, PLK2, PLP2, PLXNB3, PMEPA1, PNKP, PNMA1, PNPLA2, POLD4, POLR1G, POLR2H, POLR2L, PPM1M, PPP1CA, PPP1R10, PPP1R14B, PPP1R15A, PPP1R18, PPP1R27, PPP1R35, PRELID1, PRICKLE3, PRR3, PRR7, PRRC2A, PRRT2, PSENEN, PSMA7, PSME1, PSPN, PTMA, PTMS, PTOV1, PTPRCAP, PYCARD, PYCR1, RAB24, RAB26, RAB34, RAD9A, RASL10A, RDH5, RECQL4, REEP4, REX1BD, RGL2, RHBDD2, RHOC, RNASEH2C, RNF151, RNF167, RNF208, RNF224, ROMO1, RPL10, RPL10A, RPL12, RPL13, RPL13A, RPL15, RPL18A, RPL23A, RPL27, RPL28, RPL29, RPL36, RPL36AL, RPL7A, RPLP0, RPLP1, RPLP2, RPS11, RPS12, RPS19BP1, RPS2, RPS20, RPS23, RPS25, RPS26, RPS27, RPS27A, RPS28, RPS29, RPS6KB2, RRAS, RRP36, RUSC1, RXFP4, S100A16, S100A2, SAMD11, SAP25, SDR39U1, SELENOO, SEMA4C, SERTAD1, SERTAD3, SERTAD4, SETD6, SH3BGRL3, SHC1, SHISA4, SHISA5, SIX5, SLC10A3, SLC12A4, SLC1A5, SLC20A1, SLC25A1, SLC25A22, SLC29A2, SLC2A6, SLC33A2, SLC34A3, SLC35B2, SLC39A1, SLC39A7, SLC48A1, SLC75A1, SMIM29, SNAPC2, SNAPIN, SOCS1, SOCS3, SORBS3, SOX12, SOX9, SPAG4, SPATA2L, SPHK2, SPRED3, SPSB2, SPSB3, SREBF1, SRF, SRRM2, SRSF1, SSNA1, STUB1, SURF1, SURF2, SYNGR2, SYVN1, TAGLN2, TAS1R3, TBCC, TEDC2, TEKTIP1, TGFBI, TGFBR3L, THAP7, THOC6, TIGD5, TIMP1, TLCD1, TMEM102, TMEM129, TMEM150A, TMEM179B, TMEM223, TMEM250, TMEM258, TMEM92, TMEM95, TMSB4X, TMUB2, TNFRSF12A, TNK1, TOR3A, TP53I13, TPI1, TPPP, TREH, TREX1, TRMT2A, TRNP1, TRPT1, TSPAN4, TSR3, TTYH1, TTYH3, TUBA1B, TUBB, TUBB3, TUBB4B, TYMP, U2AF1L4, UBALD2, UBE2C, UBE2M, UBL4A, UBXN6, UQCC3, UQCC5, VEGFB, VGF, VIM, WBP1, WDR6, WDR73, WDR83, WDR83OS, WFIKKN1, XRCC3, YDJC, YPEL4, ZBTB12, ZBTB22, ZBTB7A, ZC3H12A, ZFP36, ZFP36L1, ZFP36L2, ZKSCAN3, ZNF219, ZNF497, ZNF503, ZNF580, ZNF581, ZNF629, ZNF687, ZNF688, ZNF703, ZNF768, ZNF784, ZNRD2, ZSWIM8

Column: 13072_2023_491_MOESM9_ESM.xlsx-Table_S5-Unnamed_4
Genes (619): ABHD11, ACADVL, ACAP1, ACTB, ACTG1, ADAMTSL4, ADIRF, ADM, ADM2, ADRM1, AEBP1, AJM1, AJUBA, ALDH3B1, ALKBH7, AMIGO2, AMOTL2, ANKRD1, ANTKMT, AP1G2, APC2, APEX1, APRT, ARFRP1, ARHGDIA, ARL4C, ARMC7, ARPC1B, ARRDC1, ARRDC3, ASB6, ATF4, ATOSB, ATP5F1D, ATP5IF1, ATP6V0B, ATXN7L3, AXL, BAIAP3, BANF1, BAX, BBC3, BCAR1, BHLHE41, BLOC1S1, BMI1, BMP4, BOK, BRD2, BRI3, BRICD5, C11orf68, C1QL4, C1orf35, C20orf204, C6orf47, C8orf58, C8orf82, CACFD1, CACNB3, CAMK2N1, CAPN12, CARD9, CBX2, CBX4, CBX8, CCDC106, CCDC17, CCDC183, CCDC188, CCDC28B, CCDC78, CCDC85B, CCDC9B, CCN1, CCND1, CD151, CD63, CD68, CDC42EP1, CDK10, CDK2AP2, CDK5R2, CDKN1A, CDKN1B, CDKN1C, CDKN2D, CDPF1, CDT1, CEBPB, CENATAC, CENPX, CFL1, CHCHD1, CHMP2A, CIAO1, CIB1, CIC, CIMIP2A, CIRBP, CISD3, CKS1B, CLEC11A, CLIC1, CLIC3, CMTM3, CNOT3, CNP, COG8, COPS6, CORO1B, COX20, COX8A, CPSF1, CRACR2B, CSKMT, CSNK2B, CTDSP1, CTSB, CTXN1, CXCL14, CYBC1, CYC1, CYP2D6, CYSRT1, DALRD3, DBP, DDIT4, DDX39A, DDX51, DEPP1, DGAT1, DHRS2, DIPK1B, DMPK, DNAJB1, DNAJB5, DNAJC4, DNASE1L2, DOK1, DRAP1, DUS1L, DUSP2, E4F1, ECI1, EDF1, EEF1A1, EFEMP2, EGFL7, EGR1, EIF1, EIF2S2, ELOB, ELOVL1, EMC9, EMD, EME2, EMP3, ENO1, ENTPD8, ERF, EXOSC4, FADD, FAM43A, FAM89B, FBXO44, FBXW5, FEN1, FKBP2, FLAD1, FLII, FLNA, FOS, FOSL1, FOSL2, FOXH1, FSCN1, FSCN2, FSTL3, FTH1, FTL, GABARAP, GADD45B, GADD45GIP1, GALE, GAPDH, GAS2L1, GAS6, GBA1, GCAT, GGCX, GIGYF1, GLI4, GNB2, GPAA1, GPANK1, GPR162, GPS1, GPSM3, GPX1, GPX4, GRINA, GRK6, GSTT1, H1-0, H1-1, H1-4, H2AC11, H2AC12, H2AC13, H2AC14, H2AC20, H2AC21, H2AC4, H2AC7, H2AZ1, H2BC11, H2BC12, H2BC13, H2BC14, H2BC21, H2BC5, H3-3B, H3C1, H3C2, H4C1, H4C11, H4C12, H4C2, H4C5, H4C9, HAGHL, HCFC1R1, HDAC10, HDDC3, HDGF, HES1, HEXD, HEXIM1, HGS, HIRIP3, HNRNPA2B1, HNRNPH2, HNRNPL, HOXA3, HOXC11, HRK, HSD17B8, HSPB1, HTR1D, ID1, ID2, ID3, IER2, IER3, IER5L, IGFBP5, IL18, IL18BP, IMPDH2, INO80B, IRF2BP1, IRF2BP2, IRF3, ITGA3, JMJD4, JMJD8, JPH4, JUN, JUNB, JUND, KAT5, KAZALD1, KCNC3, KCNN4, KCTD11, KHNYN, KIFC2, KREMEN2, KRT18, KRT80, LBHD1, LBX2, LCAT, LDB1, LENG1, LFNG, LGALS1, LGALS2, LIF, LIMD2, LMO4, LOC391322, LONP1, LRRC14, LRRC24, LSR, LYPLA2, LZTR1, LZTS2, MAGIX, MAMDC4, MAP2K7, MAP3K12, MAPK7, MARCKSL1, MAZ, MBD6, MCM7, MDK, MEPCE, METRN, MFAP2, MFSD12, MGAT2, MICOS13, MIDN, MIF, MIF4GD, MLST8, MMP25, MOGS, MPDU1, MPG, MROH6, MRPL36, MRPL49, MRPS34, MT2A, MUS81, MXD3, MXRA8, MYEOV, MYL12A, MYL6, MYO1C, NAB2, NAPRT, NAT16, NDUFAF3, NDUFAF8, NDUFB10, NFE2L3, NFKB2, NHP2, NHSL3, NIPAL4, NIT1, NMB, NME3, NME4, NNMT, NOG, NOL3, NOXO1, NR1D1, NRM, NT5C, NT5DC2, NTN3, NUDT1, NUDT16L1, NUDT18, NUDT22, OAZ2, PAGR1, PAQR4, PAXX, PCGF1, PDAP1, PDF, PDGFA, PDLIM7, PFN1, PGAM2, PGP, PHF23, PHLDA1, PHLDA2, PHPT1, PHYKPL, PIF1, PIM3, PIP4P1, PISD, PKM, PKMYT1, PLEC, PLEKHG6, PLEKHH3, PLEKHJ1, PLK2, PLP2, PLXNB3, PMEPA1, PNKP, PNMA1, PNPLA2, POLD4, POLR1G, POLR2H, POLR2L, PPM1M, PPP1CA, PPP1R10, PPP1R14B, PPP1R15A, PPP1R18, PPP1R27, PPP1R35, PRELID1, PRICKLE3, PRR3, PRR7, PRRC2A, PRRT2, PSENEN, PSMA7, PSME1, PSPN, PTMA, PTMS, PTOV1, PTPRCAP, PYCARD, PYCR1, RAB24, RAB26, RAB34, RAD9A, RASL10A, RBM15B, RDH5, RECQL4, REEP4, REX1BD, RGL2, RHBDD2, RHOC, RNASEH2C, RNF151, RNF167, RNF208, RNF224, ROMO1, RPL10, RPL10A, RPL12, RPL13, RPL13A, RPL15, RPL18A, RPL23A, RPL27, RPL28, RPL29, RPL36, RPL36AL, RPL7A, RPLP0, RPLP1, RPLP2, RPS11, RPS12, RPS19BP1, RPS2, RPS20, RPS23, RPS25, RPS26, RPS27, RPS27A, RPS28, RPS29, RPS6KB2, RRAS, RRP36, RUSC1, RXFP4, S100A16, S100A2, SAMD11, SAP25, SCO2, SDR39U1, SELENOO, SEMA4C, SERTAD1, SERTAD3, SERTAD4, SETD6, SH3BGRL3, SHC1, SHISA4, SHISA5, SIX5, SLC10A3, SLC12A4, SLC1A5, SLC20A1, SLC25A1, SLC25A22, SLC29A2, SLC2A6, SLC33A2, SLC34A3, SLC35B2, SLC39A1, SLC39A7, SLC48A1, SLC75A1, SMIM29, SNAPC2, SNAPIN, SOCS1, SOCS3, SORBS3, SOX12, SOX9, SPAG4, SPATA2L, SPHK2, SPRED3, SPSB2, SPSB3, SREBF1, SRF, SRRM2, SRSF1, SSNA1, STUB1, SURF1, SURF2, SYNGR2, SYVN1, TAGLN2, TAS1R3, TBCC, TEDC2, TEKTIP1, TGFBI, TGFBR3L, THAP7, THOC6, TIGD5, TIMP1, TLCD1, TMEM102, TMEM129, TMEM150A, TMEM179B, TMEM223, TMEM250, TMEM258, TMEM92, TMEM95, TMSB4X, TMUB2, TNFRSF12A, TNK1, TOR3A, TP53I13, TPI1, TPPP, TREH, TREX1, TRMT2A, TRNP1, TRPT1, TSPAN4, TSR3, TTYH1, TTYH3, TUBA1A, TUBA1B, TUBB, TUBB3, TUBB4B, TYMP, U2AF1L4, UBALD2, UBE2C, UBE2M, UBL4A, UBXN6, UQCC3, UQCC5, VEGFB, VGF, VIM, WBP1, WDR6, WDR73, WDR83, WFIKKN1, XRCC3, YDJC, YPEL4, ZBTB12, ZBTB22, ZBTB7A, ZC3H12A, ZFP36, ZFP36L1, ZFP36L2, ZKSCAN3, ZNF219, ZNF497, ZNF503, ZNF580, ZNF581, ZNF629, ZNF687, ZNF688, ZNF703, ZNF768, ZNF784, ZNRD2, ZSWIM8
